Paper: PMC11309688
Source: Rummagene, which extracts columns of genes from supplementary tables. Genes are given as human symbols even where the study used another organism, and not in the table's order.

Column: medi-103-e36509-s002.pdf-6-UBL7
Genes (42): FAN1 CLIC1 CCAR1 DPY19L4 SMIM19 LUC7L KARS1 CSF2RB QKI WDFY3 LMBRD1 ZNF697 ASXL2 ANXA6 SEPTIN2 ZNF236 ERGIC1 PPM1B ZNF320 RYK NDUFB11 FIGN ACAD8 MT-ND6 PHOX2A ARID1A ANKRD10 JKAMP TET1 ZNF462 WAC INHBC ABI3BP MAN2A2 NPM3 LHFPL2 CALR P2RX1 MT-ND2 AOPEP VPS72 KMT2C

Column: medi-103-e36509-s002.pdf-8-MYL12B
Genes (45): GOLGA8A RMI1 LTN1 DNM3 PWWP3A FXR1 MAPK3 SLC39A7 PARK7 CREB3 TKT GLUD1 DND1 ZNF506 ZNF451 CD69 MRPL39 RPS6KA3 DPP8 RHOG IMPA1 SFXN4 ACVR1C CEP104 HOXA7 CS CD200 HPS4 SLC25A30 CDK2AP2 CRYBB2 DENND4A SPCS2 RAD21 EEF1D EIF3D BAZ2B JADE1 MIGA1 CIC VRTN TTC39B CNPY3 LSP1 B4GALT6

Column: medi-103-e36509-s003.pdf-0-LOX
Genes (9): FIGN HILPDA MRPS18A ZNF217 ABI3BP TBC1D23 JKAMP FOS GOLGA1

Column: medi-103-e36509-s008.pdf-0-E2F3
Genes (23): LHFPL2 BRCA1 MYB DUSP6 SIRT1 FRMD6 RELA TP53 GOLGA1 LPIN1 FOS HIF1A NFYB HIC1 ZNF217 TENT2 SP1 GXYLT1 KANSL1 CREB1 NFYC DHX33 RB1

Column: medi-103-e36509-s008.pdf-1-hsa-miR-4465
Genes (8): AGPAT5 ACKR3 PLAGL1 CD69 VIP CD34 TRMT13 LMO2
